Paper: PMC9091224
Source: Rummagene, which extracts columns of genes from supplementary tables. Genes are given as human symbols even where the study used another organism, and not in the table's order.

Column: 41467_2022_30050_MOESM14_ESM.xlsx-IG_breakpoints_with_junction_se-Unnamed_4
Caption: the IGH-BCL2 junctions, which were the consequence of an aberrant VDJ rearrangement (Supplementary Data **11**)  Supplementary Data 11
Genes (13): CCDC88C, SPTLC2, MYC, PIM1, CTSZ, IGH, FKRP, CALM1, BCL6, AICDA, BCL11A, IGK, BTG2

Column: 41467_2022_30050_MOESM14_ESM.xlsx-IG_breakpoints_with_junction_se-Unnamed_7
Caption: the IGH-BCL2 junctions, which were the consequence of an aberrant VDJ rearrangement (Supplementary Data **11**)  Supplementary Data 11
Genes (11): CASK, CTSZ, SLC14A2, DGKH, BCL6, IGH, BCL2, MBD5, IGK, COL28A1, IGL

Column: 41467_2022_30050_MOESM15_ESM.xlsx-GCB_DLBCL_signature_genes-Gene_Symbol
Caption: genes in each group were identified based on differential gene expression analysis (Supplementary Data **12**)  Supplementary Data 12
Genes (414): SREBF2, ZNF608, NLK, UGT2B28, PKD2, PPP1R1C, NXN, LMO2, FIBIN, TMEM45A, ALDH1A3, UBE2E1, ANKRD34B, TIPRL, DNAJC10, VCPKMT, CPNE5, COP1, A4GALT, CCDC90B, BAD, FGD1, MMP11, ERP44, P3H3, SERPINA9, RLN2, TMEM14C, SCNN1G, PNPLA3, CD276, SNX7, HMCES, ATP8A1, SPRED2, ZFAND4, HLA-DOB, FGFR1, SH2B2, COA1, SLC25A1, ZCCHC7, SMAD5, RTN2, STARD10, SYDE1, CALU, LYPD6B, IRAG2, CHRNA6, MYBL1, PCDHGA11, NR3C1, NEIL1, SNX29, FBXO25, XKRX, HIKESHI, HOXA3, BICD1, ENAH, CLGN, CTCFL, ZNF503, HIP1R, BARX2, KRT80, COL5A3, RTL3, ATG4A, GABARAPL2, PAIP2, PLEKHF2, ATP5MG, COPZ2, DNAJC5B, OR2T11, ASPN, RNF180, ICA1, CFAP20DC, LY75, CEP135, ADAMTS7, NFKBIL1, CA8, FRMD7, KLF10, HEYL, MTCL2, DPYSL3, CLDN12, SLC30A4, EFEMP2, CIBAR1, MS4A13, GNA13, PCDHGA6, SOST, YWHAZ, CAMLG, PANK1, ILDR1, RFK, ROR2, SYPL1, NCR3LG1, BGN, COL22A1, PFKL, TSPAN6, PIP, ZNF354A, OAT, SGCD, UNC5B, UBR7, STK17A, RCN3, GNG8, RRM2B, MTMR9, KCNK12, HMGN1, BIRC2, EPB41L2, TMED8, CLCNKA, SQLE, PCDHGC3, DEF8, P4HA3, ACY3, TBC1D8B, ZNF280D, ENPP3, GNGT1, USP12, TASOR2, HMGCR, UBE2QL1, STAG3, ENO4, PXDNL, NMNAT3, FAM194C, CNGB3, PCDHGA8, DNMT3L, DENND3, OR2T29, SDCCAG8, CIMIP2B, PASK, KDM3A, MAST2, PMEPA1, LRP3, SAMD15, SNX22, TFPI2, MARCKSL1, S1PR2, HECW2, IRAK2, RNGTT, FCHSD2, NOX4, EML1, CREB3L1, ATP6V1G1, PCDHGB4, PDPN, ASB13, PCDHGB2, SWAP70, FDX1, IL23A, FKBP10, DCUN1D4, GGNBP2, UPRT, EVA1A, WNT2, ZBED8, OR2G6, IL22RA2, LRRC9, PALD1, LRP11, ING3, DNASE1, MYEOV, LIMS1, NBL1, MAGED1, LYL1, FAM3C, RFTN1, RASL11B, UVRAG, DNMT1, ITGAV, MBTPS2, EXT1, TIAM2, ANKRD13A, MB, DPF3, FYTTD1, TMEM120A, DRC10, CD40, SLC25A27, S100Z, WEE1, SLC36A4, BCL6, HLA-DQA2, ATP2B1, UBE2R2, CSTB, SYTL4, RMND5B, SLC12A8, OR2T2, LCN1, CACNA2D3, PRICKLE2, KANSL1L, MAP2K1, MSRB2, EXT2, NKX6-3, RAB3GAP2, TXNDC16, CLIC4, PDE9A, SH3KBP1, PPEF1, ISLR, ABLIM1, CLEC11A, PCDHGA7, HS2ST1, PDK3, TMTC3, COL10A1, ZNG1B, ITPKB, N4BP3, POLD4, FUNDC1, DAAM1, PWWP2A, ABCB7, MARK1, TVP23A, TRAPPC5, RBM45, SKP1, FHOD3, TNKS, UBTD2, SELENOM, ERI1, RCAN3, EEPD1, CFAP58, CCDC28B, DENND10, CPNE3, HES4, CFAP299, EIF3F, ATP5IF1, HOPX, MSANTD3, ITSN2, ZNF277, CUL3, SDHD, TCEAL1, B3GNT6, FDFT1, KIAA1549L, FNTA, SSTR2, CCDC8, VGLL4, ZCCHC10, NDE1, TANC1, MRPS33, ICOSLG, HOXB13, GRIP1, PLAG1, ZFAND6, RBBP7, HSD17B12, RGS16, STMP1, PPP1R13B, DCN, PTK2B, FAM220A, RPE, HMGCS1, ARL14EP, CYTH3, PCDHGB3, OR2T10, MSX1, WIPI2, RASL11A, KLHL5, MAPK9, QPCT, CSNK1G2, UBE2A, CYP39A1, HTRA3, FADS3, NET1, HHIPL1, CLIP2, TTC9, CCDC54, LMCD1, SMIM19, PTP4A3, LTBP1, TUBB3, IGBP1, UBE2H, SPHK1, ALDH3B2, SPINK13, TBX10, STK40, CD83, SMAD7, GGT1, CPA6, TBCC, DNAJB6, FSCN1, PSIP1, HUS1, INKA1, TMEM108, RPL21, MMP20, KLHDC2, RNF19B, TMEM123, SPI1, RRAS2, TPCN1, OR2A4, INHBA, PRICKLE3, OR4C6, FAM163B, MME, CCNI, NR2F6, JAG2, ZNF318, TEX9, CSTF2, MS4A12, UBE2J1, ECM1, SSBP2, DHRS1, NDUFAF6, RHEB, TKT, SSBP3, LNPK, DIP2C, FKBP7, PKHD1L1, CRACD, GRAMD1C, PRKCD, PCDHGA5, PDGFD, EPYC, UQCRB, FAM199X, ATRNL1, DNAI7, RAD17, NUP62CL, BMP1, CRHBP, EIF2S3, MAML3, SLC30A5, CABLES2, FADS1, AOC1, KCNJ1, PUS10, ACVR2A, ARL2BP, POU2AF2, SPINK2, AUTS2, CST1, COX7A1

Column: 41467_2022_30050_MOESM15_ESM.xlsx-CNS_control_signature_genes-Gene_Symbol
Caption: genes in each group were identified based on differential gene expression analysis (Supplementary Data **12**)  Supplementary Data 12
Genes (573): GRIA1, TEX26, EMC10, KCND3, MAPK8IP1, BRINP3, OMG, ADORA1, LRRTM4, PTCHD1, CDH10, SEZ6L2, NPTX2, SLC6A9, SCRG1, MTURN, TOX3, LMTK1, ELOVL1, COLGALT2, CFAP90, DNM3, SCN2B, ABCG2, SLC5A11, GALNT15, BCHE, PCDHA7, KIF1A, ERC2, MAP1B, PHYHIPL, SULT4A1, SERPINA5, DIRAS3, SCIN, CTTNBP2, PTPRD, SLC25A18, NKX2-8, PHACTR3, CENPB, ADGRL3, NCAM2, CMTM5, CYP2J2, NOMO1, TECPR2, LGI3, CTNND2, FGF1, NPY, PLP1, HPN, FIBCD1, SLCO1A2, SAA1, HS3ST5, LYNX1, PNCK, RTKN, SNCA, PRIMA1, TYRO3, PLLP, IL1RAPL1, GABRA2, ZIC4, LAMC3, NQO1, HSPA2, SREBF1, DIPK1C, PPP1R14A, NFASC, RHBDL3, RGR, PLXNB1, FRRS1L, BRINP2, CLDN11, CA2, COBL, VSX1, CA10, FAAH, KRT83, HCN2, GPRC5B, TRPC4, DDX25, NMUR2, DACH2, SYT1, NKAIN2, C16orf89, ATP1B2, FAM181A, CHRNA4, GAP43, PLAAT3, TAGLN3, SLC6A11, EFHD1, LRP4, HAPLN2, SLITRK3, SPOCK3, PCSK1N, TMEM35A, CCK, GALNT13, SLC22A17, LZTS3, SEC14L5, ADCY2, DRAXIN, SCG2, CRB1, VWC2L, TGFB2, HAP1, MEGF11, TMTC2, NALCN, GJC2, GNG3, SOX2, FBXW7, ATCAY, LHFPL3, FAM131B, PPP2R2C, SCG5, NIPAL4, STK32A, IGSF8, CPLX2, FNDC4, TLN2, NELL1, SLC13A3, RNASE2, B3GALT1, ROM1, NRG3, KCNK10, TCEAL6, HEPACAM, C2orf72, SLITRK1, LGI1, RGN, RAB40B, MEGF10, GABBR2, PROM1, FAIM2, EDIL3, NCAM1, DBX2, APLP1, ADCYAP1, FAM181B, GABRG1, KCNH1, PACRG, PCDH8, TCEAL5, RAP1GAP, PCYT1B, PCDHA1, S100B, IGSF5, SLC11A1, CAMK2N1, MLXIPL, SV2A, CACNG4, SCN1A, SLC6A1, TMEM125, SOX1, CDH8, MOBP, GABRG2, VGF, SPOCK1, CYP4F11, GRIA3, DTNA, CNTF, ASXL3, GAD2, PTPRN, APC2, IGSF21, CSDC2, CA14, NRXN2, TMEM59L, SEZ6, PAK5, CHST6, ZNF536, SEMA3B, OLFM3, GJB1, PMP2, ALAD, ASTN1, RGS11, CDH19, KCNJ9, NTN1, SLC1A2, PCDHA9, REEP2, TTC9B, GALR1, ZDHHC22, RMDN3, LGALS14, LRP2, GRIA2, TMEM179, ADCY8, CADM3, DPP10, OR7A5, NTRK2, KCTD4, FREM2, PCDH20, TPRN, NRSN1, NRXN1, AIF1L, CLDN10, CD70, FOXL2NB, ENTPD2, SLC52A3, ZIC2, FNTB, SNAP25, RFX4, GRIA4, POU4F2, SPAG6, NLGN3, SHISA9, TCEAL2, TMEM151A, DKK1, ASPHD1, ERBB3, KAZN, PTPRH, GNAO1, KLHDC8A, NPAS3, SEMA3E, PAQR6, MPP2, AQP4, HMX1, ATP1B1, FLNC, DDRGK1, DIRAS2, PGBD5, CERS1, SRCIN1, NR2E1, NXPH3, C1orf94, GDF5, EPB41L1, CLDND1, LYPD1, FOLH1, FABP7, MAGEA12, IGSF11, FGFR2, TMEM235, TACR3, SOX21, ACP7, SHC4, FJX1, HHATL, ZNRF3, SORCS3, AQP6, MYRF, TMPRSS5, ERBB4, MLC1, ADGRB3, LALBA, TMEM144, CDK18, ENPP6, ABHD12B, GRM3, MT3, USP54, GPM6B, STAC2, UNC80, NTSR2, DPYSL4, PABPC1L2A, GRIK2, GPR158, SLPI, SYNM, MMD2, SYNPR, TSPAN19, LRAT, FGL1, CNGA3, BCAN, BCO1, ARC, FCRL4, ADORA3, MDGA2, SLC24A2, SYTL5, CXADR, GRM1, KIF5A, PCDHA8, GAL3ST3, LGI4, RIIAD1, TREM2, NKX6-1, NACAD, TPPP, KCNMB4, DPYSL5, DNER, GPR37L1, GPR37, VLDLR, ELAVL3, LRP1B, APOD, NLGN1, RASGEF1C, GPC5, PLPPR5, DIRAS1, SPINK8, PRPH, NR0B1, OTUD7B, SYT14, POU3F3, SERPINA3, USH1C, CELF3, B4GALNT4, CNTNAP2, SLC6A15, FBXO2, PLPPR1, ATP10B, SYP, CHI3L2, SLITRK2, CRYAB, HS3ST4, MAGEE2, KCNQ2, RIPPLY2, EPN2, BEX1, LRRTM1, GDAP1L1, GRID2, SLC30A10, BBOX1, SNTG1, ENKUR, DHDH, SPP1, RND2, ARHGDIG, KIF1C, RSPO2, LRRTM3, SLAIN1, NHLH2, OTUD7A, NKAIN1, FUT9, PTPRZ1, LRRTM2, AGT, TRIM9, PEG3, HTR5A, RIT2, PPFIA2, TMEM278, C2orf80, PHYHIP, TRH, BCAS1, TF, SRARP, OLIG2, CDH4, SLC44A1, ENDOD1, TCEAL7, ERMN, ETNPPL, CNP, OPCML, TUBG2, HS6ST3, VSTM2A, MSI1, PCDH10, CALN1, PIRT, FN3K, TMEM132D, ASIC4, FOXL2, IGLON5, AZGP1, GABRB1, SGK2, QDPR, GRIK4, TMEM229A, OLIG1, CCL7, FRMD5, BAALC, NSG2, PLEKHH1, PRUNE2, ATP1A2, RALYL, KIF21A, SFTPC, SCN1B, DIO3, KLK6, OPALIN, ARFGEF3, ZIC3, DNAJC6, MTMR7, ARHGEF4, SALL1, LEFTY2, KLHL32, CADM2, MSR1, ODAD3, PLEKHB1, PCSK1, ST18, TPPP3, FAM178B, SHISA7, PRR18, LUZP2, CHADL, BRSK1, CDH18, HAMP, DPP6, BTC, VXN, KCTD2, NCAN, ZIC1, PCDH9, NKX2-2, SLC7A8, GFAP, SORBS1, JAKMIP3, CSMD3, SH3GL3, UGT8, CTNNA2, ALK, WDR49, EPHA7, MFAP3L, ADGRA1, GABRA1, SLC7A14, ARPP21, NXPH1, NKAIN3, FAM135B, POU3F4, MAPK8IP2, STMN4, KLHL4, NIM1K, RIMBP2, PABPC1L2B, AKAP6, CNTN2, SCG3, FAXC, METRN, LRRC4B, TRPM8, KCTD8, C10orf90, EPHA5, TTLL7, BRINP1, GBX2, SALL3, CLCA4, MAPT, NRCAM, GABRA3, SYT9, TTBK1, SLC61A1, SAA2, KCNC1, AFP, SH3TC2, TMEM178A, MAP7, TMC7, CRHR1, MAPK4, NKX6-2, PCDH17, SYT4, PCP4, C1QL1, DUSP26, DKK3, SHISA4, NEFM, MOG, CDH6, TMEFF2, PTN, NDRG4, CLVS2, TUBB2B, VAX1, OTOS, SLC35F1, SPOCD1, PAMR1, ASPNAT, CACNG7, MAG, IFIT3, TUBB4A, CABCOCO1

Column: 41467_2022_30050_MOESM15_ESM.xlsx-PCNSL_signature_genes-Unnamed_1
Caption: genes in each group were identified based on differential gene expression analysis (Supplementary Data **12**)  Supplementary Data 12
Genes (235): GRWD1, UTP4, RETREG2, HNRNPA0, CDPF1, OXCT1, TIMM22, BMS1, ATAD3A, SNRNP35, TNFSF9, EMG1, TBL3, SPCS2, PRPF31, MECR, NFKBIB, MCM5, HCFC1, PHB1, BAP1, NOL6, PRMT1, RHBDD3, EMC1, ERH, SMU1, CTNNBL1, YIF1B, HACL2, HSPA9, PAICS, ATF4, CUEDC2, LONP1, RRP9, SLC27A4, TIMM50, EXOSC2, PEBP1, UBALD2, NIP7, SPOUT1, MAD2L2, RPUSD2, AURKAIP1, PRPF19, DPF1, ALG1, GRP, PES1, TIMM44, UQCRH, GCDH, URB2, CNOT9, NCLN, LYPLA2, CDC45, SMPD4, MTHFD1, RETREG3, TMEM208, MTX1, HMGXB3, TSR1, TXNDC17, WRAP53, SLC9C2, TRMT2A, SGTA, SNRNP25, IDH3A, CCAR2, MRPL40, TRAPPC2L, ATP1A1, TXN2, UTP20, PACC1, HSPA4L, TOE1, DHX30, NUDC, DLST, E2F6, POLD1, BCS1L, COX10, EIF5B, POLR2I, LAPTM5, MCAT, ECI1, TRUB2, HNRNPD, DDX1, GAN, TOR1AIP2, GTF2H2, NTMT1, COASY, SLC19A1, SLC39A9, PELP1, MRPS12, PSAT1, PGAM1, JMJD4, DRG2, MEIS2, SMYD5, LDHB, SMARCA5, UQCRC1, DENND1A, BAX, RANGAP1, YJU2, NAT16, DDX51, JDP2, DDX28, LRRC20, MRTO4, CIAO2B, PDRG1, MFN2, WDR12, MRPL28, GALE, HSCB, HMOX2, TTLL12, CYB5B, NUP188, GTF2F1, CLP1, PWP1, GLO1, SRM, MRPS28, GTF3C5, ZIC5, C12orf43, SLC25A22, CUTC, TUBB2A, H3-3B, IGFBP1, MRPL20, FKBP11, FOXRED1, RNF40, FPGS, MARCHF4, SLC2A5, HAPLN1, YWHAE, DDX11, EXOSC4, SELENOK, RUVBL2, EXOSC9, MLEC, TIMM23, MRPL22, CCDC134, NOC2L, MRM3, MAPKAPK5, DHX37, NCAPH2, PIGU, CTU2, NOP2, NGEF, THOP1, SPCS3, ELP5, PNP, GATM, MED16, ITGAE, GCN1, RNF126, EIF4A3, CCDC137, GTF3C2, FASTKD5, TUBG1, ZWINT, MLST8, RARS1, TMTC4, RABL6, SUPV3L1, MRM1, GEMIN5, MPDU1, ORC1, POLR3A, HIRA, AGRP, PPCDC, ZNF787, CHMP1A, GEMIN4, KTI12, MYBBP1A, AP3S1, ATP5MC1, ARL14EPL, TOMM40, MRO, OR51E2, PUS1, PMPCA, PSMB6, DDOST, SLC25A11, NF2, RBL1, POLR3H, LIG1, DTYMK, PRMT7, UQCC4, CHCHD5, CD320, LSM6, MLH1, DOHH, TXNL4B, POLR1G

Column: 41467_2022_30050_MOESM9_ESM.xlsx-MYD88_MutEx_Cooccurence-Unnamed_1
Caption: Concerning MYD88, we only detected the classical pathogenic hotspot L2**6**  Supplementary Data 6
Genes (38): MYC, SPEN, ITPKB, CEP290, BCL6, HLA-DQB1, KMT2D, ZFP36L1, CCND3, FBXW7, HLA-C, CD58, FOXC1, PRDM1, TBL1XR1, EP300, ZEB2, GRHPR, HLA-B, HLA-A, OSBPL10, TMSB4X, H1-3, GLI3, GRB2, TP53, CD79B, GNA13, B2M, DAZAP1, ID2, PIM1, BCL11A, BCL7A, TOX, CDKN2A, IRF8, ETV6
